Paper: PMC9509553 (part 2 of 2)
Source: Rummagene, which extracts columns of genes from supplementary tables. Genes are given as human symbols even where the study used another organism, and not in the table's order.

Column: 13073_2022_1112_MOESM1_ESM.xlsx-Table_S6-Table_S6_Comparison_of_DEGs_in_patients_who_did_not_attain_remission_at_week_14_between_discovery_and_replication_cohorts
Caption: The discovery cohort consists of **1**  Additional file 1: Table S1. Sampling scheme and samples used for the study
Genes (1234): ABAT ABCA7 ABCG1 ABHD2 ABHD4 ABHD5 ABR ABTB1 ACAA1 ACOX1 ACSL1 ACSS2 ACTN1 ACTN4 ACTR1A ACVR1B ADAM19 ADAM8 ADAR ADGRE2 ADGRE3 ADGRE5 ADGRG3 ADM AGAP2 AGFG1 AGO4 AGPAT2 AGTPBP1 AGTRAP AHCTF1 AKIRIN2 AKR1B1 ALDH9A1 ALDOA ALOX5 ALOX5AP ALPK1 ALPL AMPD3 ANKRD13D ANO10 ANO9 ANP32A ANPEP ANTXR2 ANXA11 AP5B1 APBB1IP APH1B APLP2 APMAP APOBEC3A APOBR AQP3 AQP9 ARAF ARAP1 ARAP3 AREL1 ARF1 ARFGAP3 ARHGAP15 ARHGAP19 ARHGAP25 ARHGAP26 ARHGAP27 ARHGAP30 ARHGAP45 ARHGAP9 ARHGDIB ARHGEF11 ARHGEF2 ARHGEF40 ARID1A ARID3A ARID3B ARID5A ARL11 ARL4C ARL8A ARPC1B ARPC5 ARRB2 ARSA ASAH1 ASAP1 ASF1B ASPH ATF6 ATG13 ATG16L2 ATG2A ATG9A ATOSB ATP11A ATP2B4 ATP6AP1 ATP6V0A1 ATP6V0B ATP6V0C ATP6V0D1 ATP6V1B2 ATP8B2 ATXN1 ATXN7L3 B3GNT8 B4GALT1 B4GALT5 BANP BASP1 BAZ2A BBC3 BCAP31 BCKDK BCL3 BCL6 BCORL1 BEST1 BICD2 BICRAL BID BIN2 BIN3 BMAL1 BMX BOD1L1 BORCS8 BPI BRAF BRI3 BRPF3 BSG BTNL8 C16orf54 C19orf38 C1RL C3orf62 C5AR1 C5AR2 C6orf89 CA4 CAB39 CACNA1E CACUL1 CALCOCO1 CAMK1D CAMK2G CAMKK1 CAMKK2 CAMP CAMTA2 CANT1 CAP1 CAPN1 CAPZB CARD19 CARD6 CARS1 CASC3 CBFA2T3 CBL CCDC28A CCDC69 CCDC71L CCM2 CCNJL CCR3 CCR7 CD163 CD177 CD27 CD300A CD3D CD52 CD53 CD55 CD59 CD63 CD79B CD82 CD93 CDA CDC123 CDC42EP3 CDC42SE1 CDIPT CDK19 CDKN2D CDS2 CEACAM3 CEACAM4 CEBPA CEBPB CEBPD CELF2 CEP19 CERS2 CFLAR CFP CHI3L1 CHIC2 CHMP1B CHMP2A CHMP4B CHPF2 CHST15 CIC CIDEB CIITA CKAP4 CLC CLIP1 CLTB CLTC CNN2 CNOT3 CNPPD1 COL18A1 CPD CPNE2 CPPED1 CPQ CPSF7 CR1 CREB5 CREBBP CRISPLD2 CRKL CRTC2 CSF2RA CSF2RB CSF3R CSGALNACT1 CSGALNACT2 CSNK1D CST7 CSTB CTBP2 CTBS CTDP1 CTDSP2 CTSA CTSD CUX1 CWC25 CXCL16 CXCR1 CXCR2 CYB5R1 CYBC1 CYBRD1 CYP27A1 CYP4F3 CYRIA CYSTM1 CYTH4 DAAM2 DAPK2 DAZAP2 DBN1 DBNL DDAH2 DEDD DEDD2 DEF8 DEFA3 DENND3 DENND5A DGAT1 DGAT2 DGCR2 DHRS12 DHRS13 DHRS7 DHX34 DHX8 DICER1 DLGAP4 DNAJB12 DNAJB6 DNAJC5 DNASE1L1 DNM2 DNTTIP1 DOCK2 DOCK5 DOCK8 DOK1 DOK3 DPEP2 DPYD DSC2 DUSP1 DYSF E2F3 ECE1 EDEM2 EEIG1 EFHD2 EGLN1 EHD1 EIF1B ELAPOR1 ELF4 ELL ELMO1 ELMO2 ELOB ENTPD1 EP300 EPHB4 EPS15L1 ERF ERGIC1 ERLIN1 ERN1 ERO1A ETS2 EVI2B EXTL3 EZH1 F11R F5 FADD FAM53C FAR2 FBRS FBXL20 FBXO38 FCAR FCER1G FCER2 FCGR2A FCGR3B FCGRT FERMT3 FES FGD3 FGR FHIP1B FKBP1A FLII FLOT1 FLOT2 FMNL1 FNDC3B FNIP1 FOLR3 FOS FOSL2 FOXO3 FPR1 FPR2 FRAT1 FRAT2 FRY FTH1 FTL FURIN FUT7 G6PD GAA GAB2 GABARAP GABARAPL1 GABARAPL2 GALK1 GALNS GAS7 GATAD2A GBA1 GBA2 GCA GDE1 GDI1 GGA2 GGT1 GIMAP7 GIT2 GLIPR2 GLT1D1 GLUL GMIP GMPR2 GNAI2 GNB1 GNB2 GNG5 GNS GOLGA2 GPAT3 GPCPD1 GPR107 GPR108 GPR27 GPSM3 GRAMD1A GRAP GRB10 GRB2 GRINA GRK2 GRK6 GRN GSK3A GSK3B GSN GYG1 H2BC12 H2BC21 H3-3A H3-3B HAL HAUS4 HCK HCLS1 HDAC4 HDAC5 HDAC7 HERC3 HEXIM1 HIP1 HIP1R HK2 HK3 HLA-C HLA-DMB HLA-DOA HLA-DPA1 HLA-DPB1 HLA-DQA1 HLA-DQB1 HLA-DRA HLA-DRB5 HLA-E HNRNPK HP HPCAL1 HPSE HRH2 HS1BP3 HSDL2 HSP90B1 HSPA1A HSPA6 HSPBAP1 HTATIP2 ICAM1 ICAM3 IDS IER2 IFITM2 IFNGR2 IGF1R IGF2R IKZF3 IL10RB IL13RA1 IL17RA IL18RAP IL1R1 IL1RAP IL4R IL6R IMPA2 IMPDH1 INKA2 INPP5A INPP5D INPP5K IP6K1 IQGAP1 IQSEC1 IRAG1 IRAK3 IRF2BPL IRF8 IRS2 IST1 ITGA4 ITGA5 ITGAM ITGAX ITGB2 ITM2B ITM2C ITPK1 ITPR3 ITPRIP IVNS1ABP JAK1 JAK3 JAML JARID2 JDP2 JPT1 JUNB KAT6A KATNIP KAZN KCMF1 KCNE3 KCNJ15 KCTD2 KCTD21 KDM2A KDM3B KDM4B KDM5A KDM5B KDM6A KDM6B KIAA0040 KIAA0232 KIAA0513 KIAA2013 KIDINS220 KIF13A KIF1B KIF21B KLF16 KLF6 KLF7 KLHDC8B KLHL12 KLHL18 KLHL2 KLHL21 KMT2D KPNA1 KRAS KREMEN1 KRT23 LAMP1 LAMP2 LAMTOR1 LAP3 LAPTM5 LASP1 LAT2 LCN2 LCP1 LDHB LEF1 LILRA2 LILRA5 LILRA6 LILRB2 LILRB3 LIMK1 LIMK2 LIN7A LITAF LMAN2 LMTK1 LMTK2 LOC400499 LPAR2 LPCAT1 LPCAT3 LRCH4 LRFN1 LRG1 LRP10 LRPAP1 LRRC25 LRRC4 LRWD1 LSP1 LTA4H LTB4R LTBR LTF LY6E LYN MACROH2A1 MAEA MAML1 MAN2A2 MANBA MANSC1 MAP1LC3B MAP1S MAP2K2 MAP2K3 MAP2K4 MAP2K7 MAP3K11 MAP3K3 MAP4K4 MAP7D1 MAPK1 MAPK13 MAPK14 MAPK3 MAPKAPK2 MARCKS MARF1 MARK2 MARS1 MAST3 MAU2 MBD6 MBOAT2 MBOAT7 MBP MCEMP1 MCMBP MCOLN1 MCTP2 MED12 MED13L MEFV MEGF9 METRNL MFN2 MGAM MGAT1 MGRN1 MICAL1 MICAL2 MICU1 MIDN MINDY1 MKNK1 MKNK2 MLF2 MLLT1 MLX MME MMP24OS MMP25 MMP8 MMP9 MNT MOB3A MON1B MPP1 MRPL28 MS4A1 MSL1 MSL3 MSN MSRA MSRB1 MTARC1 MTF1 MTMR10 MTMR14 MTMR3 MTX1 MVP MXD1 MXD3 MYADM MYC MYD88 MYH9 MYLIP MYO1F MYO7B MYO9B N4BP1 NACC2 NADK NAIP NARF NATD1 NBEAL2 NBR1 NCF1 NCF2 NCF4 NCOA1 NCOA6 NCSTN NDE1 NDEL1 NDRG1 NDST1 NEDD9 NEU1 NFAM1 NFE2 NFIL3 NFKB1 NFKBIA NFKBIZ NFYC NHSL2 NIBAN1 NIBAN3 NINJ1 NIPBL NIT1 NLRC4 NLRP12 NLRP6 NLRX1 NOD2 NOP10 NOTCH1 NOTCH2 NPEPPS NPL NPM1 NPTN NQO2 NRBF2 NRBP1 NRDC NSFL1C NSUN5 NT5C2 NUAK2 NUDT16 NUMB NUP153 NUP98 OAZ1 OAZ2 OLFM4 OPLAH OPRL1 ORAI2 ORM1 OS9 OSBPL2 OSBPL9 OSCAR OSTF1 OTUD5 OXSR1 P2RX1 P2RY13 PACSIN2 PADI2 PADI4 PAFAH1B1 PAK2 PAM PANX2 PARP4 PBX2 PCBP1 PCIF1 PCNX1 PCYT1A PDK3 PDLIM7 PDZD8 PEAK3 PECAM1 PELI2 PFKFB3 PFKFB4 PGAM1 PGAP6 PGD PGLYRP1 PGM1 PGS1 PHC2 PHF12 PHF21A PHKA2 PHTF1 PI3 PICALM PIK3CB PIK3CD PIK3CG PIK3R5 PILRA PIM3 PINK1 PIP4P2 PISD PITPNA PLAUR PLB1 PLBD1 PLCG2 PLEK PLEKHG3 PLEKHM1 PLEKHM2 PLEKHO2 PLIN3 PLIN4 PLIN5 PLOD1 PLP2 PLPPR2 PLXNC1 PNPLA2 PNRC1 POLR2A POLR2C POR PPFIA1 PPIF PPM1F PPM1M PPP1R10 PPP1R12B PPP1R16B PPP1R18 PPP1R3B PPP1R3D PPP2R2A PPP2R5A PPP4C PPP4R1 PPT1 PRAM1 PRCP PREX1 PRKACA PRKCB PRKCD PRKDC PRMT2IP PRMT5 PROK2 PRR13 PSAP PSD4 PSEN1 PSMB3 PSMD4 PSTPIP1 PTAFR PTK2B PTPN6 PTPRE PTPRJ PTTG1IP PXK PXN PYGL QPCT QSOX1 QTGAL R3HDM4 RAB11B RAB11FIP1 RAB11FIP4 RAB1B RAB20 RAB31 RAB32 RAB35 RAB3D RAB5B RAB7A RABAC1 RAC1 RAC2 RAD23B RAF1 RALB RALBP1 RALGAPA2 RAP1GAP2 RAPGEF2 RARA RASGRP4 RASSF2 RASSF5 RBM22 RBM23 RBM47 RCAN3 RCN3 RCOR1 RELT REM2 RENBP REPS2 RERE RFNG RFX1 RFX2 RGL2 RGL4 RGS14 RGS19 RGS2 RGS3 RHBDD2 RHOA RHOB RHOG RILPL2 RIN3 RIPOR2 RNF10 RNF123 RNF130 RNF135 RNF145 RNF149 RNF167 RNF169 RNF19B RNF24 RNF44 ROPN1L RPH3A RPL23 RPL3 RPL35 RPS23 RPS27 RPS29 RPS6KA1 RRP12 RTF1 RTF2 RTN3 RTN4 RXRA S100A11 S100A12 S100A4 S100A6 S100A9 S1PR4 SAMD4B SAP30L SBNO2 SCYL1 SDCBP SEC14L1 SELL SELPLG SEMA4A SEMA4B SEMA4D SERINC3 SERPINA1 SERPINB1 SESN2 SH2B2 SH2D3C SH3BGRL3 SH3BP2 SH3BP5L SH3GL1 SH3GLB1 SHKBP1 SIGLEC14 SIGLEC9 SIPA1 SIPA1L1 SIPA1L2 SIRPA SIRPB1 SIRPB2 SKI SLA SLC11A1 SLC12A6 SLC12A9 SLC15A3 SLC15A4 SLC16A3 SLC16A5 SLC19A1 SLC22A4 SLC25A44 SLC26A6 SLC26A8 SLC2A3 SLC36A1 SLC37A3 SLC40A1 SLC43A2 SLC44A2 SLC45A4 SLC66A2 SLC6A6 SLC71A1 SLC8A1 SLC9A1 SLC9A8 SLC9D1 SLCO3A1 SLFN5 SMAD3 SMAP2 SMARCD3 SMCR8 SMG7 SNN SNX11 SNX27 SOCS3 SORL1 SORT1 SOS2 SP1 SPEN SPG21 SPI1 SPPL3 SPSB3 SQOR SRA1 SRPK1 SSH1 SSH2 SSH3 SSU72 ST3GAL2 ST3GAL4 ST6GALNAC2 STARD10 STAT3 STAT5A STAT5B STAT6 STAU1 STEAP4 STK10 STK35 STK38 STK40 STMN3 STOM STRN4 STX10 STX3 STX5 STXBP2 SULT1B1 SUSD6 SVIL SYK SYTL3 TACC3 TADA2B TADA3 TAGLN2 TALDO1 TANGO2 TAOK3 TBC1D1 TBC1D10B TBC1D14 TBC1D17 TBC1D25 TBKBP1 TBL1X TBXAS1 TCF7 TCIRG1 TCN1 TCP11L2 TDP2 TECPR2 TESPA1 TFDP1 TFE3 TFEB TGFA TGOLN2 THBD THEMIS2 THOC5 TIMP1 TIMP2 TKT TLE3 TLE4 TLN1 TLR1 TLR2 TLR4 TLR5 TLR6 TLR8 TM6SF1 TMBIM1 TMBIM6 TMCC1 TMCC3 TMEM120A TMEM121B TMEM127 TMEM131L TMEM164 TMEM184B TMEM43 TMEM91 TMPO TMSB10 TMSB4X TMUB2 TNFRSF10C TNFRSF1A TNFRSF1B TNFRSF25 TNFSF14 TNIP1 TNPO3 TNRC18 TOLLIP TOM1 TOP3A TOX4 TP53I11 TPD52L2 TPRG1L TPST2 TRAPPC1 TREM1 TREML2 TRIB1 TRIB2 TRIM25 TRIM8 TRIOBP TRPC4AP TRPM6 TSC22D4 TSEN34 TSG101 TSPAN14 TSPAN2 TSPO TUBA1A TUBA4A TUBB4B TWF2 TXNRD1 TYROBP UBA1 UBALD2 UBAP1 UBC UBE2D1 UBE2M UBE2R2 UBE4B UBL5 UBL7 UBN1 UBR2 UBTD1 UBXN2B UBXN7 UIMC1 ULK1 UNC13D UPF1 UPP1 USB1 USF2 USP10 USP3 USP32 USP4 USP9X VAPA VASP VAV1 VDR VIM VMP1 VNN1 VNN2 VPS28 VPS37B VPS8 VPS9D1 VSIR WAS WASHC2C WBP1L WBP2 WDFY3 WDR1 WDR13 WDR45 WIPF2 WIPI2 WLS WNK1 WWC3 WWP2 XKR8 XPC XPO6 XRN2 YIPF1 YIPF3 YPEL3 YWHAH YY1AP1 ZBED1 ZBTB7B ZC3H12A ZC3H3 ZDHHC18 ZDHHC19 ZDHHC5 ZDHHC7 ZER1 ZFAND2B ZFAND3 ZFP36 ZFP36L1 ZFYVE1 ZNF106 ZNF217 ZNF282 ZNF316 ZNF319 ZNF438 ZNF467 ZNF516 ZNF592 ZNF646 ZNF652 ZNF687 ZNF746 ZNF787 ZRANB1 ZSWIM8 ZYX ZZEF1

Column: 13073_2022_1112_MOESM1_ESM.xlsx-Table_S6-Unnamed_1
Caption: The discovery cohort consists of **1**  Additional file 1: Table S1. Sampling scheme and samples used for the study
Genes (1233): ABAT ABCA7 ABCG1 ABHD2 ABHD4 ABHD5 ABR ABTB1 ACAA1 ACOX1 ACSL1 ACSS2 ACTN1 ACTN4 ACTR1A ACVR1B ADAM19 ADAM8 ADAR ADGRE2 ADGRE3 ADGRE5 ADGRG3 ADM AGAP2 AGFG1 AGO4 AGPAT2 AGTPBP1 AGTRAP AHCTF1 AKIRIN2 AKR1B1 ALDH9A1 ALDOA ALOX5 ALOX5AP ALPK1 ALPL AMPD3 ANKRD13D ANO10 ANO9 ANP32A ANPEP ANTXR2 ANXA11 AP5B1 APBB1IP APH1B APLP2 APMAP APOBEC3A APOBR AQP3 AQP9 ARAF ARAP1 ARAP3 AREL1 ARF1 ARFGAP3 ARHGAP15 ARHGAP19 ARHGAP25 ARHGAP26 ARHGAP27 ARHGAP30 ARHGAP45 ARHGAP9 ARHGDIB ARHGEF11 ARHGEF2 ARHGEF40 ARID1A ARID3A ARID3B ARID5A ARL11 ARL4C ARL8A ARPC1B ARPC5 ARRB2 ARSA ASAH1 ASAP1 ASF1B ASPH ATF6 ATG13 ATG16L2 ATG2A ATG9A ATOSB ATP11A ATP2B4 ATP6AP1 ATP6V0A1 ATP6V0B ATP6V0C ATP6V0D1 ATP6V1B2 ATP8B2 ATXN1 ATXN7L3 B3GNT8 B4GALT1 B4GALT5 BANP BASP1 BAZ2A BBC3 BCAP31 BCKDK BCL3 BCL6 BCORL1 BEST1 BICD2 BICRAL BID BIN2 BIN3 BMAL1 BMX BOD1L1 BORCS8 BPI BRAF BRI3 BRPF3 BSG BTNL8 C16orf54 C19orf38 C1RL C3orf62 C5AR1 C5AR2 C6orf89 CA4 CAB39 CACNA1E CACUL1 CALCOCO1 CAMK1D CAMK2G CAMKK1 CAMKK2 CAMP CAMTA2 CANT1 CAP1 CAPN1 CAPZB CARD19 CARD6 CARS1 CASC3 CBFA2T3 CBL CCDC28A CCDC69 CCDC71L CCM2 CCNJL CCR3 CCR7 CD163 CD177 CD27 CD300A CD3D CD52 CD53 CD55 CD59 CD63 CD79B CD82 CD93 CDA CDC123 CDC42EP3 CDC42SE1 CDIPT CDK19 CDKN2D CDS2 CEACAM3 CEACAM4 CEBPA CEBPB CEBPD CELF2 CEP19 CERS2 CFLAR CFP CHI3L1 CHIC2 CHMP1B CHMP2A CHMP4B CHPF2 CHST15 CIC CIDEB CIITA CKAP4 CLC CLIP1 CLTB CLTC CNN2 CNOT3 CNPPD1 COL18A1 CPD CPNE2 CPPED1 CPQ CPSF7 CR1 CREB5 CREBBP CRISPLD2 CRKL CRTC2 CSF2RA CSF2RB CSF3R CSGALNACT1 CSGALNACT2 CSNK1D CST7 CSTB CTBP2 CTBS CTDP1 CTDSP2 CTSA CTSD CUX1 CWC25 CXCL16 CXCR1 CXCR2 CYB5R1 CYBC1 CYBRD1 CYP27A1 CYP4F3 CYRIA CYSTM1 CYTH4 DAAM2 DAPK2 DAZAP2 DBN1 DBNL DDAH2 DEDD DEDD2 DEF8 DEFA3 DENND3 DENND5A DGAT1 DGAT2 DGCR2 DHRS12 DHRS13 DHRS7 DHX34 DHX8 DICER1 DLGAP4 DNAJB12 DNAJB6 DNAJC5 DNASE1L1 DNM2 DNTTIP1 DOCK2 DOCK5 DOCK8 DOK1 DOK3 DPEP2 DPYD DSC2 DUSP1 DYSF E2F3 ECE1 EDEM2 EEIG1 EFHD2 EGLN1 EHD1 EIF1B ELAPOR1 ELF4 ELL ELMO1 ELMO2 ELOB ENTPD1 EP300 EPHB4 EPS15L1 ERF ERGIC1 ERLIN1 ERN1 ERO1A ETS2 EVI2B EXTL3 EZH1 F11R F5 FADD FAM53C FAR2 FBRS FBXL20 FBXO38 FCAR FCER1G FCER2 FCGR2A FCGR3B FCGRT FERMT3 FES FGD3 FGR FHIP1B FKBP1A FLII FLOT1 FLOT2 FMNL1 FNDC3B FNIP1 FOLR3 FOS FOSL2 FOXO3 FPR1 FPR2 FRAT1 FRAT2 FRY FTH1 FTL FURIN FUT7 G6PD GAA GAB2 GABARAP GABARAPL1 GABARAPL2 GALK1 GALNS GAS7 GATAD2A GBA1 GBA2 GCA GDE1 GDI1 GGA2 GGT1 GIMAP7 GIT2 GLIPR2 GLT1D1 GLUL GMIP GMPR2 GNAI2 GNB1 GNB2 GNG5 GNS GOLGA2 GPAT3 GPCPD1 GPR107 GPR108 GPR27 GPSM3 GRAMD1A GRAP GRB10 GRB2 GRINA GRK2 GRK6 GRN GSK3A GSK3B GSN GYG1 H2BC12 H2BC21 H3-3A H3-3B HAL HAUS4 HCK HCLS1 HDAC4 HDAC5 HDAC7 HERC3 HEXIM1 HIP1 HIP1R HK2 HK3 HLA-C HLA-DMB HLA-DOA HLA-DPA1 HLA-DPB1 HLA-DQA1 HLA-DQB1 HLA-DRA HLA-DRB5 HLA-E HNRNPK HP HPCAL1 HPSE HRH2 HS1BP3 HSDL2 HSP90B1 HSPA1A HSPA6 HSPBAP1 HTATIP2 ICAM1 ICAM3 IDS IER2 IFITM2 IFNGR2 IGF1R IGF2R IKZF3 IL10RB IL13RA1 IL17RA IL18RAP IL1R1 IL1RAP IL4R IL6R IMPA2 IMPDH1 INKA2 INPP5A INPP5D INPP5K IP6K1 IQGAP1 IQSEC1 IRAG1 IRAK3 IRF2BPL IRF8 IRS2 IST1 ITGA4 ITGA5 ITGAM ITGAX ITGB2 ITM2B ITM2C ITPK1 ITPR3 ITPRIP IVNS1ABP JAK1 JAK3 JAML JARID2 JDP2 JPT1 JUNB KAT6A KATNIP KAZN KCMF1 KCNE3 KCNJ15 KCTD2 KCTD21 KDM2A KDM3B KDM4B KDM5A KDM5B KDM6A KDM6B KIAA0040 KIAA0232 KIAA0513 KIAA2013 KIDINS220 KIF13A KIF1B KIF21B KLF16 KLF6 KLF7 KLHDC8B KLHL12 KLHL18 KLHL2 KLHL21 KMT2D KPNA1 KRAS KREMEN1 KRT23 LAMP1 LAMP2 LAMTOR1 LAP3 LAPTM5 LASP1 LAT2 LCN2 LCP1 LDHB LEF1 LILRA2 LILRA5 LILRA6 LILRB2 LILRB3 LIMK1 LIMK2 LIN7A LITAF LMAN2 LMTK1 LMTK2 LPAR2 LPCAT1 LPCAT3 LRCH4 LRFN1 LRG1 LRP10 LRPAP1 LRRC25 LRRC4 LRWD1 LSP1 LTA4H LTB4R LTBR LTF LY6E LYN MACROH2A1 MAEA MAML1 MAN2A2 MANBA MANSC1 MAP1LC3B MAP1S MAP2K2 MAP2K3 MAP2K4 MAP2K7 MAP3K11 MAP3K3 MAP4K4 MAP7D1 MAPK1 MAPK13 MAPK14 MAPK3 MAPKAPK2 MARCKS MARF1 MARK2 MAST3 MAU2 MBD6 MBOAT2 MBOAT7 MBP MCEMP1 MCMBP MCOLN1 MCTP2 MED12 MED13L MEFV MEGF9 METRNL MFN2 MGAM MGAT1 MGRN1 MICAL1 MICAL2 MICU1 MIDN MINDY1 MKNK1 MKNK2 MLF2 MLLT1 MLX MME MMP24OS MMP25 MMP8 MMP9 MNT MOB3A MON1B MPP1 MRPL28 MS4A1 MSL1 MSL3 MSN MSRA MSRB1 MTF1 MTMR10 MTMR14 MTMR3 MTX1 MVP MXD1 MXD3 MYADM MYC MYD88 MYH9 MYLIP MYO1F MYO7B MYO9B N4BP1 NACC2 NADK NAIP NARF NATD1 NBEAL2 NBR1 NCF1 NCF2 NCF4 NCOA1 NCOA6 NCSTN NDE1 NDEL1 NDRG1 NDST1 NEDD9 NEU1 NFAM1 NFE2 NFIL3 NFKB1 NFKBIA NFKBIZ NFYC NHSL2 NIBAN1 NIBAN3 NINJ1 NIPBL NIT1 NLRC4 NLRP12 NLRP6 NLRX1 NOD2 NOP10 NOTCH1 NOTCH2 NPEPPS NPL NPM1 NPTN NQO2 NRBF2 NRBP1 NRDC NSFL1C NSUN5 NT5C2 NUAK2 NUDT16 NUMB NUP153 NUP98 OAZ1 OAZ2 OLFM4 OPLAH OPRL1 ORAI2 ORM1 OS9 OSBPL2 OSBPL9 OSCAR OSTF1 OTUD5 OXSR1 P2RX1 P2RY13 PACSIN2 PADI2 PADI4 PAFAH1B1 PAK2 PAM PANX2 PARP4 PBX2 PCBP1 PCIF1 PCNX1 PCYT1A PDK3 PDLIM7 PDZD8 PEAK3 PECAM1 PELI2 PFKFB3 PFKFB4 PGAM1 PGAP6 PGD PGLYRP1 PGM1 PGS1 PHC2 PHF12 PHF21A PHKA2 PHTF1 PI3 PICALM PIK3CB PIK3CD PIK3CG PIK3R5 PILRA PIM3 PINK1 PIP4P2 PISD PITPNA PLAUR PLB1 PLBD1 PLCG2 PLEK PLEKHG3 PLEKHM1 PLEKHM2 PLEKHO2 PLIN3 PLIN4 PLIN5 PLOD1 PLP2 PLPPR2 PLXNC1 PNPLA2 PNRC1 POLR2A POLR2C POR PPFIA1 PPIF PPM1F PPM1M PPP1R10 PPP1R12B PPP1R16B PPP1R18 PPP1R3B PPP1R3D PPP2R2A PPP2R5A PPP4C PPP4R1 PPT1 PRAM1 PRCP PREX1 PRKACA PRKCB PRKCD PRKDC PRMT2IP PRMT5 PROK2 PRR13 PSAP PSD4 PSEN1 PSMB3 PSMD4 PSTPIP1 PTAFR PTK2B PTPN6 PTPRE PTPRJ PTTG1IP PXK PXN PYGL QPCT QSOX1 QTGAL R3HDM4 RAB11B RAB11FIP1 RAB11FIP4 RAB1B RAB20 RAB31 RAB32 RAB35 RAB3D RAB5B RAB7A RABAC1 RAC1 RAC2 RAD23B RAF1 RALB RALBP1 RALGAPA2 RAP1GAP2 RAPGEF2 RARA RASGRP4 RASSF2 RASSF5 RBM22 RBM23 RBM47 RCAN3 RCN3 RCOR1 RELT REM2 RENBP REPS2 RERE RFNG RFX1 RFX2 RGL2 RGL4 RGS14 RGS19 RGS2 RGS3 RHBDD2 RHOA RHOB RHOG RILPL2 RIN3 RIPOR2 RNF10 RNF123 RNF130 RNF135 RNF145 RNF149 RNF167 RNF169 RNF19B RNF24 RNF44 ROPN1L RPH3A RPL23 RPL3 RPL35 RPS23 RPS27 RPS29 RPS6KA1 RRP12 RTF1 RTF2 RTN3 RTN4 RXRA S100A11 S100A12 S100A4 S100A6 S100A9 S1PR4 SAMD4B SAP30L SBNO2 SCYL1 SDCBP SEC14L1 SELL SELPLG SEMA4A SEMA4B SEMA4D SERINC3 SERPINA1 SERPINB1 SESN2 SH2B2 SH2D3C SH3BGRL3 SH3BP2 SH3BP5L SH3GL1 SH3GLB1 SHKBP1 SIGLEC14 SIGLEC5 SIGLEC9 SIPA1 SIPA1L1 SIPA1L2 SIRPA SIRPB1 SIRPB2 SKI SLA SLC11A1 SLC12A6 SLC12A9 SLC15A3 SLC15A4 SLC16A3 SLC16A5 SLC19A1 SLC22A4 SLC25A44 SLC26A6 SLC26A8 SLC2A3 SLC36A1 SLC37A3 SLC40A1 SLC43A2 SLC44A2 SLC45A4 SLC66A2 SLC6A6 SLC71A1 SLC8A1 SLC9A1 SLC9A8 SLC9D1 SLCO3A1 SLFN5 SMAD3 SMAP2 SMARCD3 SMCR8 SMG7 SNN SNX11 SNX27 SOCS3 SOD2 SORL1 SORT1 SOS2 SP1 SPEN SPG21 SPI1 SPPL3 SPSB3 SQOR SRA1 SRPK1 SSH1 SSH2 SSH3 SSU72 ST3GAL2 ST3GAL4 ST6GALNAC2 STARD10 STAT3 STAT5A STAT5B STAT6 STAU1 STEAP4 STK10 STK35 STK38 STK40 STMN3 STOM STRN4 STX10 STX3 STX5 STXBP2 SULT1B1 SUSD6 SVIL SYK SYTL3 TACC3 TADA2B TADA3 TAGLN2 TALDO1 TANGO2 TAOK3 TBC1D1 TBC1D10B TBC1D14 TBC1D17 TBC1D25 TBKBP1 TBL1X TBXAS1 TCF7 TCIRG1 TCN1 TCP11L2 TDP2 TECPR2 TESPA1 TFDP1 TFE3 TFEB TGFA TGOLN2 THBD THEMIS2 THOC5 TIMP1 TIMP2 TKT TLE3 TLE4 TLN1 TLR1 TLR2 TLR4 TLR5 TLR6 TLR8 TM6SF1 TMBIM1 TMBIM6 TMCC1 TMCC3 TMEM120A TMEM121B TMEM127 TMEM131L TMEM164 TMEM184B TMEM43 TMEM91 TMPO TMSB10 TMSB4X TMUB2 TNFRSF10C TNFRSF1A TNFRSF1B TNFRSF25 TNFSF14 TNIP1 TNPO3 TNRC18 TOLLIP TOM1 TOP3A TOX4 TP53I11 TPD52L2 TPRG1L TPST2 TRAPPC1 TREM1 TREML2 TRIB1 TRIB2 TRIM25 TRIM8 TRIOBP TRPC4AP TRPM6 TSC22D4 TSEN34 TSG101 TSPAN14 TSPAN2 TSPO TUBA1A TUBA4A TUBB4B TWF2 TXNRD1 TYROBP UBA1 UBALD2 UBAP1 UBC UBE2D1 UBE2M UBE2R2 UBE4B UBL5 UBL7 UBN1 UBR2 UBTD1 UBXN2B UBXN7 UIMC1 ULK1 UNC13D UPF1 UPP1 USB1 USF2 USP10 USP3 USP32 USP4 USP9X VAPA VASP VAV1 VDR VIM VMP1 VNN1 VNN2 VPS28 VPS37B VPS8 VPS9D1 VSIR WAS WASHC2C WBP1L WBP2 WDFY3 WDR1 WDR13 WDR45 WIPF2 WIPI2 WLS WNK1 WWC3 WWP2 XKR8 XPC XPO6 XRN2 YIPF1 YIPF3 YPEL3 YWHAH YY1AP1 ZBED1 ZBTB7B ZC3H12A ZC3H3 ZDHHC18 ZDHHC19 ZDHHC5 ZDHHC7 ZER1 ZFAND2B ZFAND3 ZFP36 ZFP36L1 ZFYVE1 ZNF106 ZNF217 ZNF282 ZNF316 ZNF319 ZNF438 ZNF467 ZNF516 ZNF592 ZNF646 ZNF652 ZNF687 ZNF746 ZNF787 ZRANB1 ZSWIM8 ZYX ZZEF1
